Paper: PMC7696189
Source: Rummagene, which extracts columns of genes from supplementary tables. Genes are given as human symbols even where the study used another organism, and not in the table's order.

Column: ijms-21-08620.nxml--Target
Caption: dendritic cell neoplasm (BPDCN), and recurrent/refractory neuroblastoma. The corresponding clinical trials are summarized in **Table 4**  Summary of clinical trials of huEGFRt+ CAR-T cellsCD19EGFRRecurrent or refractory pediatric CNS tumorsHER2BCMACD22CD123CD171PD-1
Genes (7): CD19 CD22 EGFR ERBB2 IL3RA L1CAM TNFRSF17
